Gene lists read by software from the paper's tables and supplementary files (Rummagene). Names were converted to human gene symbols, whatever the organism studied; row order is not kept.

Genes (22): SECISBP2L, RACK1, NARS2, OCEL1, CFL1, YLPM1, GOLGB1, L1TD1, KDM5B, RBBP6, PAK1, TUBB, CHST15, BEST4, STAG1, EHBP1L1, USP54, CTNND2, EML6, PLD5, CTNNA2, FBXO11
Column: 41467_2024_Article_50247.nxml-Table_1-Genea

Genes (145): SCAMP5, MED25, RPS6KA1, IFT56, TTC7B, KHK, RAB11FIP3, CYP27A1, ZNF418, PAK1, PIGO, FASTKD3, CDCA7L, PLD5, SLC4A1AP, TBC1D4, KDR, LOXL4, NR1I3, SLC27A4, FZD6, KREMEN1, ACCSL, ABRA, OCEL1, EVPL, HIVEP1, KCNH8, SDCCAG8, DPY19L3, SLC39A6, GOLGB1, ABCA12, FNBP1, RABEP2, MYH9, RP1L1, TNNC1, FGF16, KRT35, ARRDC1, GPR108, MMP16, RNF183, CTNNA2, DIP2A, CCNB1IP1, ZNF439, ASB8, ATXN2L, LIPE, SLC25A38, CLGN, DFFB, HARS2, GCGR, KMT2A, STAG1, KDM5B, MPP1, TUBB, FBXO11, SPATS2, ANKRD40, TENM1, FMNL1, GLDC, USP54, EHBP1L1, RBBP6, ARID2, BDP1, CHERP, THY1, OTOS, ABCA10, LANCL3, L1TD1, FPGT, RNF213, SECISBP2L, OMP, WDR7, PGR, TMPRSS11A, MAG, SH3TC1, CFL1, GEMIN5, PIKFYVE, YY1, MROH9, NES, TTC16, B3GNT2, ACSM5, GTF3C2, FLG, YLPM1, LAMA5, CCNG2, POLE, CTNND2, TUBB4B, ARVCF, SPAG17, ATR, SON, CPNE5, ACKR5, NVL, KRABD3, POMT1, EML6, MFAP4, CALD1, AP2A2, CHST15, BEST4, B4GALT2, MASP1, NARS2, MSH6, EXOC2, AP3B2, ITIH2, RACK1, ST6GAL2, FREM3, IREB2, CYTH4, MACF1, RPL30, LAPTM4A, DIS3, SMARCD3, RPUSD4, ABCG1, UBE4B, TMEM87A, SNUPN, MIDN, CADPS, MYH13, BRINP3
Column: 41467_2024_50247_MOESM5_ESM.xlsx-2_1_rare_DN_variants_cases-Unnamed_22

Genes (624): HEG1, KIF24, POGK, SLC9A3, ZNF835, MUC16, SLC39A12, CCDC191, SPNS3, LPP, NTN3, ANKRD55, NDUFAF6, PRPF8, TMEM89, BYSL, FBXL18, GNPAT, SYNGR1, STK10, ZNF235, SHCBP1, KIF6, GPAT2, DOP1B, SYNE2, PLEKHG4B, SULT1A2, IGFN1, GBP1, HPSE, CACNA1E, ZNF623, MYLIP, SMC4, ZNF77, NOP2, FOXK2, ABCC11, PRKCB, ZNF780A, MADD, MCM2, RAB30, RAPGEF4, PROKR2, DNAH17, PTCD3, KLHL11, SPAST, GARIN6, LZTR1, LRRC10, RAPGEF6, SLC26A7, MUC5B, ZBTB11, FPR3, ADAMTSL4, PDXDC1, CMYA5, IGSF1, EHD1, TRIM17, SLC6A6, H4C8, GRK6, SLC4A8, FLII, PRC1, DENND4C, GET4, WDR75, LRTOMT, HNRNPLL, CA7, MAGEL2, KDM1B, AGBL2, CYTIP, KANK2, FEZF1, RECQL4, UBA6, SYNJ2, FANCG, GRM8, SNAP91, SENP7, OTOF, SERPINB4, WDR43, ZNF786, PREX2, KDM5C, PABPC4L, SLC15A5, SRRM1, KRT39, TTC7A, CNTN6, FAM9C, ARHGAP26, ZNF442, ITPR1, USP54, BIN3, PTPN3, TMEM74B, IGLON5, DNMT1, MUC4, ATP10B, TTN, RARA, SLC13A2, APPBP2, ARHGEF19, OR10P1, CLASRP, SPATC1, XPO1, C6orf132, FOXJ2, ZBTB40, ZNF648, PLEKHD1, RELN, TMEM94, OR5P3, TRIM37, MACF1, ZNF548, PRB1, ZNF20, ESYT2, IREB2, NELFB, SLC52A2, CHRM4, NDUFA8, DPF3, SPTBN5, ARHGAP44, VCX3B, APMAP, DISP1, SCN3A, ATXN2, UBAC1, PHF14, BRD2, MYO1B, ADPGK, TSEN34, MYO1A, INPPL1, CCDC27, GDF9, SBF1, CPA4, SLC23A1, COL16A1, C1R, ADARB2, MTCL3, SLFN12, SMOX, RNF216, LIPE, RAB3GAP2, SPRED1, SF3B1, KLHL12, IFNA4, ADAMTS2, PTOV1, TDRD5, SLC5A3, BRF2, MAGI3, ATRX, LGR5, ZNF761, PLXNB1, GLP1R, MINAR1, LRRC31, WDR20, EPB41L3, CDC7, GLYAT, SLC17A9, SHANK2, EDEM2, SCP2, SLC25A26, MCEMP1, CTSB, TRPC7, GPRC6A, CCNK, VPS18, CCDC171, P2RX2, PGC, CFAP77, EPS15L1, FN1, GH2, MYBL2, TOGARAM2, KDM8, HMGCR, ANKFY1, PLXND1, RPTN, SLC7A7, LYRM4, SLC15A4, UGT2B4, LMX1A, PCDH20, FASTKD5, RLN2, SACS, PGM3, SESN3, PSD, GMPR2, TYRP1, ZNF600, ADGRE1, NCAM1, PNKP, TTLL5, TUB, R3HDM1, DRC7, SLC39A5, TMTC2, GLIS1, GRAMD4, ASXL2, SMARCAL1, WASF1, TAS2R9, SUGP1, SCCPDH, KRT75, AGPAT3, PFKM, ADGB, ZNF860, NLGN4X, ZNF518A, VAV2, PHLPP2, SLC3A2, EML2, PBX4, RNF213, SCMH1, NECAB3, HTT, TPH1, STK24, UBR4, SLFN14, MAP3K19, FBLN2, AKAP13, HDC, SMAD5, PTPN14, PIDD1, CSDE1, UGT2A3, AP5Z1, TRPS1, PODXL2, MLF2, ADGRG4, XKR6, SPAG9, CFI, TAF2, CDH16, FCRL3, ABTB2, RAI1, CCDC83, WDR26, PUSL1, ADRA2C, SPMIP3, NOB1, DIP2C, IRAK1, LUC7L, RIC8A, TYW1, LCOR, SHMT2, RALGAPA1, FAH, C11orf16, SORL1, ADCY2, ITPRIPL1, KANSL1L, APOL4, HEMGN, DAB1, FIP1L1, CUBN, VIPAS39, ZNF461, NCOR2, FUT1, EIF2AK4, SIX2, HIVEP1, CHRNA9, DRD1, OR2F2, SPOCK3, ADAM23, DSCAM, HNRNPD, CIT, CD44, CFAP52, LGALS8, CERS4, ZNF286A, ATF4, PHC2, ZNF594, PARP12, GPC1, INSRR, GTF3C3, SYNGAP1, ACSL3, USP15, EPN2, OR6V1, APEX2, SETD7, FAM114A2, BRD8, CYP27C1, PHKA2, EBI3, MIS18BP1, PTCH1, SYNPO, CTXN3, PSEN2, VPS13B, RFX3, CYP4A22, EIF4G1, ADGRB3, COL4A4, GRK4, ACAN, LRRC25, FAT4, RGS7, UBB, IGSF11, UTP20, VWA8, TUBGCP2, RBM15, SMURF1, SIGLEC9, TRIM46, DBNL, CCDC112, PMEL, TMPRSS15, SYCP2, ZMYND10, HABP2, WRN, SP140, BIRC6, ZNF644, LAPTM4B, ABCA3, OR4D9, MITF, TPRKB, WSCD1, FGA, SCRIB, HHIPL1, GAPVD1, TTC28, SKA2, DOCK4, YIF1A, PDCD6IP, HPS5, CANT1, DSPP, OR5D18, CCT6A, TTLL1, UTP25, SPRR3, FGD5, MYH8, COL12A1, ANO6, RGS5, MRS2, SPINDOC, NPHP4, SEMA5B, MYO5A, CPLANE1, NEK6, TNNC1, CFAP43, C19orf47, STAT2, PTPRM, ASXL1, ASCC3, PSME4, PIK3R4, PITPNB, MTF1, PTPRJ, TMEM87B, TIMELESS, KCNH6, SHPRH, CBX5, OR9A2, RIPOR2, CYLD, FRYL, OR6C75, GASK1B, PSMD3, TBC1D25, DHDH, LRRK1, LAMA1, KMT2D, MED13, JPH3, PRKX, CNOT4, ENAM, KRT83, IZUMO4, TBC1D1, TBC1D9B, ALK, DOCK2, GPBP1, PBXIP1, ZP1, GMPPA, CYRIA, USP7, AHNAK2, NAP1L4, ZBTB39, RAPSN, TBX21, ATOSA, COPG1, ZHX2, COQ8B, SLC12A4, NAGPA, CHD3, TBL3, ZNF672, COL27A1, ZBTB34, PLPBP, ALDH1B1, KAT6A, CLDND1, TBC1D16, ATP5F1B, ZMYM6, CYP2D6, FAM20C, KIR2DL1, ROBO4, MYOM2, NME6, CALHM5, USP34, COMMD1, ACTL7B, TBCCD1, CACNA1G, TBC1D14, RUSC2, TLL1, KRR1, NLRP2, CAPRIN2, TMEM39B, LRP6, CD248, USP8, ZNF526, PEX1, XIRP2, FER1L6, SPEG, DDX1, PIK3C2A, SON, NCKAP1L, CNTRL, POLR1C, LCTL, B3GNT2, EIF3H, USP49, NLN, CTNND2, PIK3C2B, TRIM5, SF3B3, TRIM2, DPP4, TUBGCP5, MRPL10, KCNH1, PITRM1, TMC1, AIFM1, URB1, GRM4, STAM, RAMP3, LGALS13, GPR179, TFR2, DEFB131A, RNF123, PHF10, PHF8, FCGBP, LPCAT3, FARSA, ADAD2, UHRF1, OSBPL3, FLG, ENPP5, ELFN2, HNRNPAB, CDV3, PPP1R3C, MTO1, EIF3A, SNX25, CEP104, ESPNL, OR8S1, ACCS, GLCCI1, ATG2A, DTYMK, HERC2, ODF2L, CPO, MON2, NEK4, CFAP44, SNX20, RHBDF1, TSKS, DHX15, KIAA0753, CNGA1, CELSR1, ACSF3, CERS2, LMBRD1, TENM2, CHMP4A, PCSK4, ADAM18, ITGAV, ABHD16B, INPP5K, OR2W3, FGR, RABGAP1, SPTAN1, TMEM132C, ST6GALNAC5, VCX3A, SCOC, MYD88, IL20RB, THUMPD3, BTNL8, BCL7A, TTC12, MUC17, CREBBP, SEPTIN9, USP48, THSD7A, CHI3L1, MYO1C, TRIP11, ZNF155
Column: 41467_2024_50247_MOESM5_ESM.xlsx-2_2_rare_DN_variants_controls-Unnamed_22

Genes (143): CCNB1IP1, ATR, NR1I3, TMEM87A, KDM5B, SLC4A1AP, ABCG1, FPGT, USP54, NES, ACKR5, FNBP1, RNF183, SLC27A4, B3GNT2, FASTKD3, ZNF439, SCAMP5, KREMEN1, AP2A2, ZNF418, RACK1, GLDC, TTC7B, CALD1, CTNND2, WDR7, ARRDC1, MYH9, FMNL1, CHERP, LIPE, RPL30, CDCA7L, MED25, OTOS, MASP1, RNF213, LANCL3, RBBP6, FLG, GEMIN5, IFT56, CPNE5, SNUPN, NVL, GOLGB1, CHST15, ABCA10, ATXN2L, EVPL, TTC16, ABRA, TBC1D4, SECISBP2L, TUBB4B, ANKRD40, MAG, FGF16, KDR, ACCSL, BEST4, IREB2, SDCCAG8, TENM1, LOXL4, OMP, KRABD3, TMPRSS11A, DPY19L3, EML6, KMT2A, SON, UBE4B, EXOC2, FZD6, AP3B2, SLC25A38, DIS3, TNNC1, PIKFYVE, STAG1, GPR108, CYP27A1, ARID2, MYH13, MMP16, RABEP2, ACSM5, KRT35, SPAG17, KHK, MFAP4, ASB8, SMARCD3, PIGO, CTNNA2, MPP1, B4GALT2, RAB11FIP3, YY1, LAPTM4A, ARVCF, POLE, ITIH2, RPUSD4, CFL1, YLPM1, PAK1, MIDN, ABCA12, TUBB, DFFB, MSH6, CYTH4, ST6GAL2, KCNH8, PLD5, DIP2A, MACF1, L1TD1, FBXO11, OCEL1, HIVEP1, FREM3, CADPS, LAMA5, BDP1, RPS6KA1, SLC39A6, THY1, MROH9, GCGR, CLGN, GTF3C2, PGR, BRINP3, SH3TC1, NARS2, CCNG2, SPATS2, HARS2, EHBP1L1
Column: 41467_2024_50247_MOESM5_ESM.xlsx-2_3_case-control_gene_overlap-Unnamed_1

Genes (19): BEST4, CTNND2, YLPM1, PLD5, STAG1, CTNNA2, SECISBP2L, GOLGB1, RBBP6, IFT56, USP54, EHBP1L1, FBXO11, NARS2, TUBB, CHST15, PAK1, EML6, KDM5B
Column: 41467_2024_50247_MOESM7_ESM.xlsx-4_2_genes4denovo-Unnamed_1

Paper: PMC11245598
